Paper: PMC11375280
Gene lists read by software from the paper's tables and supplementary files (Rummagene). Names were converted to human gene symbols, whatever the organism studied; row order is not kept.

Column: mmc1.docx-0-Antigen
Genes (6): CCR2, CCR5, CCR7, CXCR4, PROM1, PTPRC
